Source: Rummagene, which extracts columns of genes from supplementary tables. Genes are given as human symbols even where the study used another organism, and not in the table's order.

Genes (33): AKNA, ATF3, ATF7IP, BACH2, BRF1, CAMTA1, CNOT1, DMRT1, GABPB2, GTF2A1L, GTF2F2, HSF2, MBTPS1, MITF, MTF2, MYT1L, NFIX, NFXL1, NFYC, PHTF2, RUNX1, STAT4, TCERG1L, TCF12, TCF4, TCF7L1, TCF7L2, TEAD1, TFAP2D, TFB2M, TFDP2, TRERF1, WWTR1
Column: gb-2013-14-7-r71-S1.DOCX-5-TF_source
Caption: and can be mapped onto a PPI network, that is, exons and TFs (Figure S**1**)  Additional file 1Supplementary text and figures  Click here for file

Genes (253): ABCC11, ABHD8, ABLIM1, ADAMTS16, ADARB1, AHRR, AIM2, AKNA, ALKBH3, ANKDD1B, ARF4, ASIC4, ATP5MC1, ATP6V0A1, ATP6V0D1, ATP8B1, BABAM2, BACH2, BCAP29, BEND4, BLK, BTBD7, BTN1A1, C1orf74, C4orf46, CAMKK2, CCDC78, CCT8, CD109, CD63, CD83, CDH15, CDK6, CDK7, CDKL1, CECR2, CEP20, CEP295, CEP85L, CGB7, CHI3L2, CHKB, CLASP2, CLIP2, CNOT12, COG2, COL18A1, COL5A3, CORIN, CPT1B, CSF3, CTTN, CYBA, CYP1B1, DDA1, DDIAS, DIPK1A, DNAH11, DNAH12, DNAJB11, DNASE2, DOCK9, DPF3, DRC9, DTD1, DUSP8, DVL3, DYNC1H1, EDEM1, EEIG2, EIF4EBP2, ELAPOR1, ELL, EML4, ENC1, ERC1, FBN1, FBXO30, FBXO36, FKTN, GATA3, GBA2, GEMIN2, GGA3, GLE1, GNA12, GNG2, HDHD5, HIF3A, HLA-C, HLA-DQA1, HLA-DQB1, HMGB1, HMGN4, IARS2, IMMT, INTS1, IRAG2, IRAK4, IRF6, ITPRIPL2, JMJD4, KLHL36, KLHL42, LAT2, LCE1C, LDHA, LEAP2, LIG1, LPP, LRP2, LRRC32, LY9, MADD, MAML1, MAP4K4, MAST3, MCPH1, MCTP1, MGARP, MIDEAS, MIF4GD, MKRN3, MPI, MPZL2, MPZL3, MRPS11, MRPS27, MS4A14, MTO1, MUC2, MUC4, MYLK, MYO5A, MYO7A, MYO7B, NACC2, NAPEPLD, NDUFAF1, NDUFB1, NGDN, NPL, NPLOC4, NPNT, NRXN1, OTUB2, OVGP1, PCGF3, PDS5A, PEBP4, PHRF1, PHTF2, PIDD1, PIN1, PITX2, PJA2, PLCB1, POC5, POGK, POLR3A, POU4F1, PPIL2, PRDX6, PROSER1, PRP4K, PRR35, PSMC3IP, PTGR2, PTPRA, PTPRN2, PTRH2, R3HCC1L, RAB3GAP2, RAB5A, RAC2, RAD54B, RBPJ, RFLNB, RGS6, RHOF, RIMS3, RIPK4, RP1L1, RPL8, RPS14, RPSA, RSPH4A, RTCB, SAMD5, SBNO1, SDCBP2, SDHA, SEC23B, SERINC1, SH3TC1, SHB, SLC25A38, SLC27A1, SLC2A14, SLC39A13, SLC67A1, SNAP47, SOAT1, SOX8, SP8, SPPL2B, SPRYD7, STK11IP, STK35, STX2, SUPT6H, SYNPO, TAMM41, TAPT1, TBC1D32, TBC1D8, TES, TIGD6, TK2, TMEM128, TMEM144, TMEM176A, TMEM182, TMEM25, TMTC1, TMTC3, TPI1, TRAF3IP3, TRAPPC12, TRIM13, TRIM47, TTC7A, TUB, UBC, VARS2, VDR, VWF, WDFY4, XCL1, XPO6, XYLB, ZNF140, ZNF222, ZNF223, ZNF251, ZNF337, ZNF365, ZNF396, ZNF404, ZNF461, ZNF468, ZNF572, ZNF620
Column: gb-2013-14-7-r71-S3.XLSX-Exon-source_gene_ENSG
Caption: There were **3**  Additional file 3Table S5: For all TF and exonic source-target pairs we give the eSNP rs number, eSNP chromosome, eSNP location, source gene ID, target gene ID, target chromosome and association P-value. For eSNPs in TF, we indicate whether they are within an exon  Click here for file

Genes (203): ACAD10, ACAP3, ACBD4, ACRV1, AFG2A, AKAP19, AKAP6, AKT1, AMPH, ANO8, AP1B1, AP4M1, APOL6, ARV1, ATXN7L1, BICD2, BRD10, C10orf105, C11orf68, C1RL, C1orf53, CCDC102A, CCDC14, CCT5, CD48, CDC42, CDC42EP2, CDH13, CDK2, CEBPZ, CELSR1, CHD1L, CHEK2, CLCN6, CLDN7, CLVS1, CMTM6, CNTLN, COPS6, CORIN, CRBN, CRLF1, CYP1A2, DAXX, DCAF16, DDX55, DENND5A, DMC1, DNAJC15, DNMT3B, DTX4, EFL1, EIF2S2, EIF5A, EML5, ENDOV, ENTREP2, EPAS1, EPHX2, EPOR, ERCC8, ETFRF1, FAM193A, FAM43A, FAM91A1, FBXL8, FBXO31, FJX1, FKBP1C, FLACC1, FLVCR1, FREM2, FXYD6, GAPDHS, GCHFR, GPR183, GSK3A, GTF2H2, GUCY2C, H4C3, HBG2, HECTD4, HGD, HIPK1, HLA-G, HNRNPC, HSPA8, HTRA2, ICOS, IFI6, IL4I1, ILDR2, INTS6, IPO8, JAK2, KANK3, KMT5A, KNG1, LILRB2, LRRC37A3, LRRN2, M6PR, MAPK4, MAPK8IP1, MAPKAPK3, MCOLN1, MED15, MET, METAP1D, MINDY1, MIX23, MLEC, MRPL47, MT1G, MTR, MYRF, NAA16, NAPG, NES, NOAZFP, NUCB2, OGFOD1, PAX6, PCSK7, PDZRN3, PGBD2, PGRMC2, PHLPP2, PIF1, PIGQ, PIM1, PLA2G4E, PLK3, PNPLA2, POC1B, POFUT1, POU5F1, PPP1R16B, PPP3CA, PRPF38A, PRPF39, PSKH1, PSMA1, PSPH, PTPN4, PWWP3A, RAB11FIP2, RALA, RAP1A, RBM38, RFC1, RNF10, RNF216, RPUSD1, SAT2, SETD6, SFSWAP, SLC17A5, SLC25A28, SLC25A39, SLC27A2, SLC9A2, SMIM5, SOWAHB, SPARC, SPC25, STMN3, STOX1, SUMO4, TECPR1, TESMIN, THUMPD1, TMEM181, TMEM38A, TMEM41B, TNKS2, TPH1, TPTE2, TRAK1, TSPO, TTC28, TXN, UBR5, UNC119, UNG, UPK1A, VAPA, WAC, WDR45B, WIPI2, XRCC6, YIPF1, ZBTB7C, ZDBF2, ZFHX4, ZMAT3, ZNF549, ZNF593, ZNF622, ZNF684, ZNF749, ZNF785, ZNF852
Column: gb-2013-14-7-r71-S3.XLSX-Exon-target_gene_ENSG

Genes (150): ABCA12, ABCC1, ABHD5, ACO1, ADPRH, ALG8, APBB2, APOE, ARHGAP11A, ASL, ATP2C1, AZI2, BOK, BTBD19, BTG3, CACNG4, CAMKK1, CASR, CCDC102A, CCDC91, CCT5, CDC25A, CDK2AP1, CHEK2, CLMB, CLN5, COL1A2, COL8A2, CORO1A, CORO6, CUL1, CWC27, DBNL, DDX51, DDX54, DHRS2, DNAH17, DNAJC5, DYNLT1, EEF1AKMT1, EIF3H, ERGIC3, EXOC3L4, FAM78B, GATA2, GCNT4, GNB5, GNRHR, GOLGB1, GPATCH8, GRHL1, GSTP1, GYPC, H3-5, HASPIN, HMOX2, HNRNPA1L2, HNRNPLL, INPP5E, KCNN3, KCNQ4, KLF9, KNG1, LAMP3, LBH, LDAF1, LEPR, LRPPRC, LRRC70, LURAP1, MAGOHB, MBOAT7, MMP7, MNDA, MYO7A, NAT10, NCAPH2, NECAP1, NEDD9, NFKBIE, NFYB, NHLRC2, NME7, NOP58, NR3C1, ORC2, OTOGL, PCGF6, PCYOX1L, PDX1, PHF7, PLA2G6, PNMT, POLR1H, POLR2A, PPAN, PPHLN1, PPP1R16B, PPTC7, PSMC2, PSMC6, PTRH2, QDPR, RBM5, RILP, RIOK1, RNF24, ROR1, SEMA6B, SETDB2, SH3BP2, SIRAL1, SIRT7, SKP1, SLC25A20, SLC25A39, SLC34A2, SNRPD1, SOCS2, ST3GAL3, STARD9, STN1, TAOK2, TCFL5, TCL1A, THAP3, THEM6, TLE4, TMBIM4, TMED6, TMEM121, TMEM182, TMEM51, TNFSF14, TOR3A, TUBD1, TXNRD2, UBA3, UHMK1, UMAD1, UNC13A, VASH2, WWC1, ZFP91, ZMAT2, ZNF121, ZNF219, ZNF3, ZNF544, ZNHIT1
Column: gb-2013-14-7-r71-S3.XLSX-TF-source_target_ENSG

Paper: PMC4054683
